Gene lists read by software from the paper's tables and supplementary files (Rummagene). Names were converted to human gene symbols, whatever the organism studied; row order is not kept.

Genes (408): RPL10A RPL21 CCNI CASC3 BUD31 ARF1 SLC25A5 ISG20 PHB2 H2AZ1 SPTBN1 SERPINB6 PSMD2 CLTA FLNA ERH COX6C RPS3 COPA IRAK1 ENO1 ARL6IP1 EIF4G2 NFKBIA CD34 RPS29 ATF4 CAST GLUL RPL31 PFN1 FCGRT FMOD IGFBP7 GDI2 NUMA1 NDRG1 HLA-DPA1 PSIP1 ARF3 PSMD8 RPL7A PAX6 SURF1 LAMP1 RPL12 OAZ1 TPI1 EEF1B2 SRP14 NACA HNRNPC HNRNPA1 PDLIM1 HNRNPL MGP RBPMS NEFL HLA-C RPL41 HLA-A CFL1 CLTC KPNA4 SF3B2 EIF3E HLA-E RPL13A EEF2 ITGB1 PSMB2 DSTN IFITM2 RPL3 CLU TLE5 CD74 PAIP2 RPL6 LGALS1 CD81 GSTO1 EIF4A2 TPM3 RPS15 MT2A ARAF COX6A1 ARPC2 HLA-DRA PTPN6 PSMD7 GPS2 FYN CHI3L2 MDH1 NCOR2 HMGB1 CPT1B RPS24 SSB EIF3F CD63 HNRNPF SERPINA3 RPS3A B2M HMGN1 KAT6A MAZ PLP2 ATIC ATOX1 UBA1 RPL13 FAM193A RACK1 ARHGAP1 AUP1 UBC ILK RPS25 ARHGDIB COX4I1 ATP5MC2 ABLIM1 DUSP1 COX8A ACTG1 RPL23 GNB1 FTH1 RPS13 TNNT2 YBX1 SEC61B CAPN2 MPRIP LDHB UPK1A ATP5MC1 ITPK1 CTSB TAGLN2 PTP4A2 HSPB1 SPCS2 PTMA SNURF SF1 IFITM1 HSPD1 CST3 RPL4 PTDSS1 PSME1 TPR PSD OS9 RPS26 DDX5 TXN FUCA1 RPLP0 ZNF91 RPS28 RPL36AL PGAM1 H3-3B RER1 ANXA11 SQSTM1 EIF3C RPS19 ATP5F1A RPL29 EEF1D PCBP2 RPL35A RPS18 BTF3 BTG2 HLA-B RPL37 RPS10 HLA-DQA1 RPS23 CALM2 FTL HNRNPK STAT3 PEBP1 MGST2 SNRNP70 BECN1 MORF4L2 GLA UBE2D3 RPL28 YWHAB DHPS DDB1 SLC25A6 NAP1L1 CTDSP2 DCTN2 RPL27 RPN2 RPS27A RPS12 XPO1 FKBP1A TMSB10 HLA-DOA GPX4 TXNIP RPL37A STOM RPL19 ATP5PB RPL38 AP3S1 UQCRB DDT ESD RPL18 RPS14 EIF4A3 SEC23A PABPC1 UQCRH COX10 PSMB4 RPLP1 PPIA COXFA4 JOSD1 RPL10 TMED10 RPL18A SNRPD2 PRDX1 HSP90AB1 MSN NONO HNRNPU ATP5F1C BCLAF1 CD3E UBA52 ACKR1 APLP2 RPL11 IQGAP1 ALDOA HYAL2 RPL39 PIM1 HINT1 GPX1 RPS5 MYH9 TPT1 FKBP4 RPSA HLA-DQB1 GPS1 MLF2 STMN1 CETN2 ARF4 C1QBP GUSB PRDX6 BRD2 NEDD8 RPS2 HBB COX7C PI4KA SSR2 POLR2L CCND2 AGPAT1 CANX RPL30 HSP90AA1 NCSTN SELENOW ANXA2 CAP1 RPS7 YWHAH FAS PSEN1 CES2 EIF1 RPL7 PSMC1 USP11 BCAP31 TCEA1 CTNNB1 FNTA LASP1 COPS6 NDUFV2 CYB5R3 SET RPL27A RPL14 RPL34 TMSB4X LDHA PSMB3 PSAP VPS72 MARCKS ANP32B GNAS SCN1B ATP5MC3 CIRBP HTRA1 PFDN5 PARP1 RPS27 LTA4H EIF4A1 COMT TAX1BP1 MYL6 HDAC1 CCT4 RFTN1 CLIC1 GSTP1 RPL32 RPA2 NPM1 ATP6V1F ATP5F1B EEF1G CAPZA1 TRAF4 RHOA S100A10 MRPS12 PGK1 RPS8 RPL35 ZFP36 RPS6 RPS21 TMBIM6 LGALS3 SOD1 NFIB TUBB2A NUCLEOLIN NPC2 TRIM28 RPS20 DYNLL1 ACTB PSMB5 SON RPS9 RPS17 FUS VIM WARS1 DAZAP2 RPS11 CAPNS1 RPL26 EIF4H CCR9 UBE2C NDUFA12 H3-3A YWHAQ AAMP SLC25A3 RPL5 YWHAZ RPL8 APEX1 KARS1 AARS1 CD164 PSMB6 EEF1A1 XBP1 CD151 RPL9 CSNK2B RBMS1 CACYBP DVL3 HMGN2 MLH1 RPL22 CSTB ECHS1 METAP2 VDAC2 COX7A2
Column: pone.0046784.s001.xls-Sheet1-Suppl_Table_1_list_of_houskeeping_and_tissue-specific_genes
Caption: and the names of all groups of genes are listed in Table 1 and **Table S1**  List of houskeeping and tissue-specific genes. (XLS)(XLS)  Click here for additional data file

Genes (145): PASK TGFB1 FUBP3 HMGCS1 ITGAM KIAA0513 MYO5A PDAP1 MELK PIK3CA GABPA RIPOR2 FLT3LG FUBP1 GTF2F2 FCGR2A PRKCH SLC14A2 RAC2 LYST CD7 GPR183 CDKN2D CASP1 HCK SPI1 HOXD3 PIGC MMP10 PIM2 CALB1 ZNF211 CCL20 CASP8 GZMB GZMK LST1 ITGB2 CSF3R IDS CYTIP ACADL CUL4A DEFA1 MMD ALOX15 BTN3A2 MAPK1 RFC1 CDC27 VDR DCK ZMYND8 NR2C1 CD96 F2RL2 ITK S100A12 PRF1 DUSP2 ITGA4 PRKCB EVI2A CASP10 OGT SLC20A1 TAF4B CLEC2B MAT2A ZMYND11 ELF4 HMGA2 PPP3CC SLC9A6 STAT2 IL10 PTGDR RNASE6 CD69 MAZ PDCD2 ADD1 SNAP23 PRKCQ LYZ ADGRG2 SERPINC1 IL11RA TNP1 PTEN RBL1 ITGB7 KLRD1 ITGB3 PTH2R LGALS2 MAPK7 PRKACB HK3 DHX9 OAS2 MNDA LPGAT1 PF4 ARID3A FCN2 CFP ZSCAN21 ACOX1 IL16 TNFAIP6 GRP NAGA EXOC5 SOX5 KIF2A SAC3D1 GCH1 NRGN ECE1 DNAJB4 KLRC3 RBL2 PF4V1 HHEX GNL2 SPAM1 TSNAX RBM34 CLC DLAT RAB8A TOPBP1 TRIM10 LILRA2 IKZF1 PDIA4 LPIN2 EHHADH AOAH ARHGEF2 WIPF1 ARHGEF6 SLC7A6 ITGA2B
Column: pone.0046784.s001.xls-Sheet1-Unnamed_1
Caption: and the names of all groups of genes are listed in Table 1 and **Table S1**  List of houskeeping and tissue-specific genes. (XLS)(XLS)  Click here for additional data file

Genes (258): HDC DVL1 EPHB1 PGF ZNF177 AMELY CHGA TCEA2 GCK SH3BP2 GAD2 DEFA6 CDH18 INA MLC1 SCG5 CD19 NOTCH4 AMPH DCC KCNB1 RPS6KA2 PTGIS S100B GPR162 TAC1 CHRM5 CLCN6 NSG1 PLS1 IL9R DUSP8 MYH8 ARHGAP35 STS APBB1 MTFR1 GRM4 ELMO1 NTRK3 DAO NRCAM KLF1 PTPRS FSHR CD8A GAP43 SH3GL3 SYT11 INPP5B PCSK1 PDE1C F8 SUMO1 DUSP9 PCDHGB4 HLA-DPB1 GRIN2C SCG2 KCNAB2 RTN1 ARVCF RGS4 SLC1A6 MIA STMN2 AP3M2 ZNF7 HNF4A NR4A3 CUL2 S100A5 KIF1A SLC2A5 FASLG FZD5 PPP2R5D LMAN1 ITPKA ADCY2 XRCC4 FLT3LG FEZ1 SSX2 SPOCK1 CYP2A13 CAMK2D NEUROD2 DRD2 PRDM2 NEUROD1 GRM8 LEP KCTD2 GRIN1 CACNB2 VAMP2 CDK11B PCYT1A MPZ SLC1A2 TNFRSF11B MAPK8IP2 ADD2 PIK3R1 RGS7 CCK GRM3 ZNF33B APLP1 PIK3R2 GABRB1 THRA CTNND2 CDK10 GCDH GPM6A RUNX1 KCNJ2 HMMR GABRG2 GAD1 ELAVL4 HLF CHN2 RGS6 MSMO1 AHDC1 CHAF1A CACNA1A GRIN2A ARHGDIG NFIX SLC26A2 ZNF80 TBXA2R TPD52L1 PHYHIP PSG6 SLC25A16 HOXA9 MATK GDF1 POU4F1 PVALB NHERF2 EZH1 MPP3 MT3 AP3B2 SLC6A3 KCNJ4 PC MAGEA10 PPP2R5B MAP1A MBP CBLN1 NR5A1 EN2 NKX2-5 NHLH2 DLGAP1 RPGR PDE3A CHRNA7 TUBB3 SYN1 SERPINI1 TIAM1 ABCC8 CTNNA2 HNRNPA1 SCTR KCNK1 ATP2B3 BTN3A1 CCDC106 ADORA2A SYT1 GPR37 CSDC2 SMARCD3 NTRK2 THOP1 CUL5 GALNT1 HSD3B2 ICAM5 UGT2B15 HTR2A ABL2 PHKG1 PMEL PLP1 PMP2 ALPI ME1 TEF FABP6 TARBP1 GRIA1 SMARCB1 CRHR2 KCNAB1 COL11A2 RXRG RAB40B B4GALT1 DHX34 IL17A CDH4 ITGA3 APPBP2 LIMK1 GPM6B CXCL5 CALM2 ENO2 PDE4C PRM1 PNMT ATP1A3 OMG U2AF2 RNF5 VIP ETV3 COL4A2 GFRA2 KIAA1549L GINS1 SNCB FGD1 PRPS1 TPP2 KRT16 VRK1 KCNN3 TMEM187 GLRB DAZL FGF1 NR6A1 ELK3 SYP PAK2 UCHL1 ACYP1 ATP1B2 HERC2 PRKAR1B MED1 EZH2 ATP6V1C1 CX3CL1 CHGB JARID2
Column: pone.0046784.s001.xls-Sheet1-Unnamed_2
Caption: and the names of all groups of genes are listed in Table 1 and **Table S1**  List of houskeeping and tissue-specific genes. (XLS)(XLS)  Click here for additional data file

Genes (54): CXCL5 KCNJ2 PVALB LMAN1 MIA RGS6 AMHR2 HMGA2 TMEFF1 GINS1 LIG4 CDR2L FCGR2A MDM4 LGALS8 DMD CRHR2 PLAUR GAD2 TMPO CHRNE CITED1 CA1 CX3CL1 NTF4 ONECUT1 HSD3B2 PSMB9 RXRG PPIL2 NKX2-5 MCM2 NR4A3 F8 ERCC4 GABRB1 CTNND2 PRKCA DRD2 BTN3A2 MT1F BNC1 CYP1A2 PSG6 POLA1 CENPA PMCH ARL4D TSC1 DLGAP5 SLC17A1 CHRNB2 NTRK2 GATA3
Column: pone.0046784.s001.xls-Sheet1-Unnamed_3
Caption: and the names of all groups of genes are listed in Table 1 and **Table S1**  List of houskeeping and tissue-specific genes. (XLS)(XLS)  Click here for additional data file

Genes (53): PIP5K1A PLAT F2RL1 CXCL6 STC1 RBMS2 GALNT3 MSH3 CBLB ABCD3 CA8 CCNA1 ELK4 NDST1 KCNK1 PIK3C3 LOXL1 CDKL5 MPPED2 PSMD5 RND3 MSLN PBX2 NPEPPS LIFR SP4 RTCA CFTR KLF4 CD55 TSPY1 UBE2H CXCL3 SNRNP35 TTPA MMP16 GCA DBT PTGER3 TFIP11 SLC10A2 EPOR AR ELK1 GBE1 ITPRID2 SLC15A2 TTLL4 ALPP SDC2 ITGB8 GOLIM4 ZNF37A
Column: pone.0046784.s001.xls-Sheet1-Unnamed_4
Caption: and the names of all groups of genes are listed in Table 1 and **Table S1**  List of houskeeping and tissue-specific genes. (XLS)(XLS)  Click here for additional data file

Genes (37): FOXF1 BCL2L2 ITGA5 PDE1B IGHMBP2 NPTX1 PIK3CG OXCT1 BRF1 RPS6KB1 MAOA RAB3GAP1 RELN SPEG FRMPD4 PAFAH1B2 THBS4 UBE2B HTN3 HLCS SAA1 ME2 TAF12 DRP2 FOXF2 CTNND2 HSF4 FDX1 POU2F2 MICB PTHLH ZNF165 KIF5B MRPS31 RIMS3 PRKCG ETV1
Column: pone.0046784.s001.xls-Sheet1-Unnamed_5
Caption: and the names of all groups of genes are listed in Table 1 and **Table S1**  List of houskeeping and tissue-specific genes. (XLS)(XLS)  Click here for additional data file

Genes (124): RPGR NHERF2 KYAT1 GLRB CASP6 PSG6 BMS1 PTPRD ARNT OVGP1 SCAP PTH1R IHH NOTCH4 EZH2 GJA4 MLANA CKS2 PRL SEMA5A RAB9A QPCT EGR2 SLC25A1 CST4 TGFB2 DMC1 HOXA9 CCT2 KIF11 ROR2 TMEFF1 BCAT1 LIMS1 SSX2 OLFM1 MMP14 PLCG1 NR4A3 SLC35A2 MKI67 PTK7 TAF1B NKX2-5 DAZ1 EXOSC10 PRM1 POLR2C TMOD1 TNFRSF11B DLGAP5 CLP1 MAGEA10 WNT2 KEAP1 NPR2 ALDH18A1 JADE3 BMP1 FMO1 ATP1B2 RXRG LHFPL2 SMPDL3B FMR1 DRD2 KNTC1 KIF14 PEX13 GRIA1 GLI1 SMAD6 NNT XPA MSH2 PPAT PIK3R1 GINS1 GALNT1 SMPDL3A ARVCF FGF2 TPP2 NR2C2 PTHLH ZNF516 DTYMK STRN TUSC3 CDK11B AGPS NCBP2 PRP4K CHERP APPBP2 TCF3 SYT1 ABI2 PPIG MRPL19 CYP2J2 ZNF148 CD200 MSH6 BMPR1B PSG1 CREB1 CYP11B1 HIVEP1 P4HA1 RUNX1T1 HAAO HNRNPA1 PLA2G4A BIRC2 POLD3 MPP3 PPA2 CDH2 COL5A1 BPGM ARID4A PRDM2 TIA1
Column: pone.0046784.s001.xls-Sheet1-Unnamed_6
Caption: and the names of all groups of genes are listed in Table 1 and **Table S1**  List of houskeeping and tissue-specific genes. (XLS)(XLS)  Click here for additional data file

Genes (110): PIR ADM GNA15 VAMP3 PPIF SCAMP1 TRAP1 GNG4 FMO2 TNFRSF25 NFYC UPK1A TH PDE4A NEFM PDXK FUT3 CCL11 NR2C1 HARS1 HTR7 ALOX12 CCNF RRM1 ESRRA NAIP COPS8 AMELX CASP7 G6PD FABP2 OCRL RAB4A ELOA PHOX2B PITX1 PRR4 PPARG PSMC3 CXCR2 SLC2A4 GCHFR LTBR XRCC1 TTC9 PSPH PDK3 IL3RA KIR3DL1 ZNF142 ART1 ENTPD1 NEFL ELL2 CRYBA1 TACR3 MUC2 PDHX FADD HSD17B10 ESPL1 MAP2K5 SMAD3 MSX2 SLC35D1 GCLM ETV6 SERPINB8 GYPE PHLDA1 DSC2 HYAL1 SCNN1G PDLIM4 ATP12A EDN3 CCNG2 ADK STAC CYP2C18 PSMB9 GSS HRAS TGM1 CXCL5 DNASE1L1 VSNL1 UCHL3 RPP38 P2RY2 SNX17 NR4A1 DCAF7 CYP51A1 FAM168A IFIT5 CD1C EBNA1BP2 EMP1 MEOX1 MYCL MXD1 AXIN1 LARP4B POLD2 SLC20A2 LY9 ATP6V1A NF2 NDUFA9
Column: pone.0046784.s001.xls-Sheet1-Unnamed_7
Caption: and the names of all groups of genes are listed in Table 1 and **Table S1**  List of houskeeping and tissue-specific genes. (XLS)(XLS)  Click here for additional data file

Genes (544): RECQL PPFIA1 HMGB2 CHKA ALDH18A1 CCL8 CYB561 WASF1 NEDD4 PRPF18 GYS1 DDX17 ALKBH1 GNAI1 ZNF177 EIF4E ADRB3 CASP3 RBBP5 MAP2K5 CDH4 RCAN1 CHGB IL1A DDX21 ABCA4 ANK2 MYH8 RASA2 KCNJ15 FRK KIF5A ATF7 GPC5 NNT BGN THOC1 ABCE1 PIGK CSTF1 IL17A MPL CASR RAE1 DCLRE1A KCNJ1 GPT TTK SLC6A12 REN COL2A1 ARHGAP5 CLCN6 TLR4 NMT1 GATA3 FGF2 BMS1 MYO5A CEBPG EXOSC10 NOTCH3 NMB VAT1 NR3C2 CNGA1 UGT2B15 ERCC8 VPS45 HGF GRB14 DCTN6 XPA ADH6 RAB40B DUSP9 NDUFB7 MAP2 HBG2 CCDC6 ERF NR4A3 TDG NFX1 MECOM BRAF SMPDL3A MAP7 PCNA ETV3 PTPN11 RAD50 SGCB UMOD GGH EGF ARSL CRK IFNAR2 LOX APPBP2 RANBP2 MTERF1 ACYP1 MED21 TFPI2 COX17 SLC29A2 POU4F1 LLGL2 MTFR1 MAP3K5 ZNF24 HNF1B DHPS ARID5A NF1 TIA1 MMP13 NFATC3 MRE11 ZNF135 TAF4 SH3BP2 CCL17 AHDC1 DLG1 BAAT BAK1 TOMM34 CFDP1 DENND4A IL33R WEE1 PVALB RXRG NUP98 MAN2C1 PRKX NRAS PEX19 SMR3A INHBA F8 TLE3 ITPR2 LPCAT3 DAO TFDP2 STAG1 TPMT MYBL1 ACSM3 ATF1 HNRNPA1 CDK10 CREB1 CLCN3 CCL2 ME3 UBE3C IL18R1 CD4 GET1 PFKFB3 DELE1 CDK11B AGPS EXOSC9 ESM1 PDE1C PHKB CSDC2 SCARF1 FASLG EMC1 SOAT1 SPR NTS FANCC ITGA2B UCHL1 FGF1 NHLH2 POMZP3 TERF1 IFT88 VIL1 PIK3R1 RLF SFSWAP CLP1 MASP1 KEAP1 PTGER3 CYP24A1 PTPN21 MPZ PKLR VEGFA DAZ1 SULT1E1 GBA1 LEP NEK4 ITGA3 NTRK3 FMR1 NKX2-5 KIT FMO5 ATP6V1B1 CPT2 TMEM187 RAB2A FGFR4 GPM6A NUP160 KCNAB1 C1D BET1 DDX10 HLF PSG1 ST3GAL1 FOLR3 JARID2 DPEP1 RPGR TK2 SLC28A1 POLD3 PFKL HLA-DQB1 HLA-E TEK CPD BTN2A1 GATD3 NINJ1 SLC2A5 CTBS NTHL1 SCAP ARG2 GGT5 PLK3 EGR2 GABRB1 IL11 CD58 MPHOSPH9 BMP6 GRK5 TMED1 P2RY10 TARBP1 PFDN4 RREB1 RB1CC1 PTX3 NFYB TCEA2 NDUFA5 PRKD1 WRN P4HA1 NFATC1 PGGT1B MLLT3 PEX7 RARRES1 MSMO1 ADSS2 BST1 CACNB2 MIPEP ACVR2A ACADS GLDC TMEM11 TMOD1 LZTR1 UBE2K PTPRG CRHBP GAD1 SSX2 ME1 SHBG ATP1B2 SLC25A1 GRIK3 KRT16 SPOCK1 OXTR KRAS SUOX NPY1R SH3GL3 LIMK1 PDE1A NAB1 ARID4A GLIPR1 FMO4 EIF4G1 PLD1 PRKG1 VAMP1 NR6A1 HAAO ACADSB GUCY2F GRM8 PTS CDH2 STRN DDC ALX1 CCNC AMPD3 MMP19 CTH TEAD4 TRIM23 PSG6 COPS2 NHERF2 PMAIP1 CCT6B OSBP SLC17A1 GCNT2 CA4 PSG11 SCN9A PPP2R5B ZNF140 KISS1 PLCB3 MTM1 NTRK2 SNRPD1 APBB2 SRSF6 GK EDN1 FZD5 SMAD6 TBCE ZNF75D MAN1A1 PHKG1 RIT1 TGFB3 IL13RA2 ZNF268 POLR2C ADAM17 PTH1R ZFX XRCC4 CUL5 ST14 LRP2 PROZ MTF1 P3H4 RNASE2 CX3CL1 NHLH1 CDH6 ABI2 COIL SOD2 SMN1 TLE2 IVD LMAN2 ATM GINS1 CXCL5 IL36R PMP2 PLCG1 CYP2J2 HFE ATP6V1C1 CPN2 FSHR KCTD2 TGFA BPGM CYP3A7 THRA LIG4 AKAP6 HSPA13 SHMT1 RGS7 SLC33A1 ZNF212 AGA EPOR PMEL PDE4A IRF7 DHODH TGFB2 BCHE KDSR LST1 HSD11B2 ENPEP SLC4A1 ZNF33B PLSCR1 HLA-DRB1 KIF1A AVL9 MAGEA10 HOXB7 GTF2F1 SUMO1 LRRC41 PPID RAB32 KCNJ4 NOTCH4 TSC1 SLC34A1 LGALS8 PTPRU CPOX CDS1 NAPG PLS1 C3AR1 SPAG1 HIBCH PRKAB1 DBT NELL1 PPP3R1 ST3GAL4 WASHC5 RAB9A IDS PCGF2 ECPAS STX3 TPP2 BMAL1 CALB1 MYCN BPHL ZNF141 GLRB MPP3 DUSP8 PDE3A TUSC3 S100A5 ABHD2 PTPRD TNNT2 CHERP RFC2 SLC12A3 PC QPCT CCRL2 AQP1 ANXA13 ABCC6 PTPRB KRT12 ARVCF ENOX2 TBX2 PNMT ABCC2 HIPK3 ONECUT1 SMARCB1 HIVEP1 FXYD2 VPS41 MRPL19 MAP3K11 LHFPL2 DPP4 ZNF184 DAZL BTN3A2 PGF EFEMP1 ZBTB14 VRK1 NPR3 MLLT10 SLC16A2 FMO1 HERC2 LMAN1 PPP1R2 SLC1A1 ACVRL1 PIGA CYP4F2 SAG KAT5 PRL SERPINF1 EPHB1 UMPS TIAL1 RGN SLC5A2 LTC4S RNF5 TCTA NEK3 MAP2K4 EDNRB GNS PRP4K TLE1 FRY CLN3 TPD52 SLC5A3 RARB SERPINI1 RIN1 BCKDHB IL6R PEX12 MTAP RFC3 HOXD3 TNFRSF11B CCDC106
Column: pone.0046784.s001.xls-Sheet1-Unnamed_8
Caption: and the names of all groups of genes are listed in Table 1 and **Table S1**  List of houskeeping and tissue-specific genes. (XLS)(XLS)  Click here for additional data file

Genes (567): VEGFA CYP2C9 IVD NUP160 GPR68 COX17 LMAN2 VTN ZNF268 OSM STX3 SLC25A1 C8A CYP1A1 TGFA FXN SMAD6 LMAN1 SSX2 GLRB INSR TFPI2 ZNF33B RANBP2 ITPR2 RBBP5 PSMD5 ZNF177 F12 NR1I3 MMP19 RAB27B ACYP1 PDE4A MST1R ATF1 DDX10 DAO CYP4F3 HNRNPA1 CRHR2 UROD SMARCB1 PZP DEFA6 IDS PAH ABCE1 FST PLCG1 IL36R COL19A1 NEDD4 GART PRKAA1 PKP2 SLC1A1 MYO7A BAK1 PRPF18 SAG NPR3 TTR VAT1 DBH GK DCTN6 CD58 ABCC2 ELK3 GLUD1 SPAG1 PON3 GTF2F1 GPLD1 TAF4 DLGAP5 MAGI1 PLK3 PLD1 LGALS8 PEX13 THRSP C8B TLX1 ALX1 CPT2 CCL17 RUNX1 FPR2 NPPB NAT2 KNG1 NEK4 PRKG1 ZNF141 TMPO NFIB RIN1 POLD1 MTERF1 SULT1E1 HBG2 FMO5 FZD5 EDNRB GFER CCR5 PPID CPD AGPS NINJ1 FGF2 SEC23A PLS1 RNF5 IGFBP1 HLA-E RGN PIGA CTH FRY ADAM17 NTRK2 FABP2 NUP98 CYP2A6 ITIH1 NAB1 RFC2 CTBS TMOD1 LEP FMR1 AMHR2 CPN1 CCL7 PPFIA1 HPD HPX ABI2 IL7 MTAP RDX PTMS ARHGAP5 ZNF24 LIG4 PLA2G7 KRAS CDH6 SMN1 CREB1 PSMB9 DPP4 PROC ITIH3 ZFX FMO4 KEAP1 GRK5 HAS2 LPA PLGLB2 GYPB MMRN1 CDC27 CHGB ONECUT1 P2RX3 AMELY ITIH2 HFE UBE3C AVL9 SSX3 HABP2 NOTCH3 ATM MRE11 DDX21 IL6R DDC OMD CASP3 RAB9A ARID5A PVALB TAT CDR2L PC MYBL1 FMO3 SEL1L TGFB2 HIBCH IL15RA KIF1A RAG2 CA5A PGGT1B NDUFA5 BTN3A2 SRSF6 SHMT1 CARTPT CENPA UGT2B15 P4HA1 MLLT3 ZBTB14 APPBP2 XPA TMED1 NRF1 PTPN11 ELMO1 RAB40B CPOX MRPL19 ZBTB18 PON1 VPS45 FKBP1B TNFRSF9 ABHD2 EPAS1 STAG1 STIL ACSM3 NRAS SPR LHCGR PMEL C3AR1 GRB14 ALDOB LPCAT3 ACADS HTN1 BPHL RORC SYN1 MTFR1 CUL5 MSMO1 DSC3 RDH5 THOP1 MAP3K11 GALNT1 KCNJ8 DHFR APC LCAT LSS BTN2A1 CTNND2 CYP27A1 SDS MASP1 BCHE PIK3R1 NR3C2 THOC1 GALK1 STRN NOTCH4 RB1CC1 FANCC APOF SH3BP2 ARNT PSG11 CRK AKR1D1 HIVEP1 QPCT VIPR1 EPYC SLC16A2 MLANA CPB2 LST1 ITPKA KPNA4 DPYS PPP1R2 ACOX2 CUL2 NFATC3 CYB561 CRADD STS ABCB4 INHBA ADH6 SGCB PTPRJ SULT2A1 RPGR APOB GRIN2C LIPC FGFR4 SRM HGF TMEM11 SERPINB9 GYS2 C4BPB BCKDHB DAZ1 MAP2K4 SLC1A2 PTPN2 APCS TTK SNTB1 GNA13 PGF KRT12 ABCC6 POLR2C C8G LHFPL2 VIL1 TDO2 MAGEA11 AKAP6 GSTA2 NTF3 OSBP F9 TCEA2 PIK3R2 RAB32 MTM1 BMAL1 SOD2 GUCY2F SUMO1 STK3 DLG1 COIL CNGB1 SLC28A1 EMC1 SOAT1 WASF1 WRN SERPINF2 APOC4 SLC6A12 KDSR KCNAB1 CYP21A2 PKLR PTS PRP4K CYP2J2 HIPK3 CX3CL1 PMP2 ATP6V1C1 MAP3K5 TARBP1 PNMT PRG4 FGL1 APOA4 PRKCA CCL2 BPGM GPM6A PPIG CFHR4 GALNS C9 MFAP3 GCK ADSS2 CELF1 CRP OXT GCKR STAT5B CRHBP F5 CPN2 ASGR2 MYB IFT88 CFHR2 PROZ EXOSC10 APBB2 DENND4A ACYP2 RREB1 TNFRSF11B HLF PTPRU TBCE PTHLH PHKB WEE1 SRD5A2 SERPINA7 MAT1A KRT16 DCLRE1A DELE1 SCARB2 ITGA9 MPZ AADAC ARSL F13B UMPS BET1 EFTUD2 TIA1 ME1 ST3GAL1 HGD AGXT NAPG HAAO SERPINC1 BMS1 GABRB1 SMPDL3A PPIL2 ANPEP SPP2 OTC AXL IFRD2 HSPA13 CEBPG GPR37 EGFR IGFALS PLG BGN XDH C1D EGR2 KISS1 GJB1 CYP2A7 P2RY10 MPP3 UBE2K TPP2 SLC17A2 CLP1 PCNA CYP4F2 RAB2A CCL8 NTHL1 RABIF RLF DRD4 DRD2 CSTF1 NR0B1 TOP2B CYP2E1 PIGK BAAT SCARF1 F8 ENOX2 PLSCR1 HNF4A NHERF2 DHODH SIAH1 GATD3 TMEM187 UGT2B4 ZNF174 CETP PMPCA GINS1 ERF ACADSB NR0B2 NFYB ASGR1 CHRNA3 THPO RHO CDH2 NMT1 TLE1 FCAR CXCL5 GNAI1 TLR4 DHPS BDH1 RIDA CTSO GPT RIT1 CYP2A13 ARID4A NF1 CNGA1 GGH ASCL1 HLA-DPB1 MTTP CLCN3 NNT ARG1 TSC1 CNTF EIF4E NEK3 F11 AKR1C4 DBT PSG1 USP6NL CDK11B RCAN1 GCDH IL18R1 CCDC6 SNRPD1 NHLH1 ALDH18A1 SERPIND1 ARL4D TIAL1 MBL2 TRIM23 CLCN6 IL13RA2 CHERP HGFAC TDG TEF TM4SF4 SLC17A1 JARID2 SLCO1A2 SAA4 MAN1A1 ATP2B3 MGAT5 PEX7 AFM MMP13 RFC3 SHBG EXTL2 VRK1 CYP3A7 BMP1 CBL EIF4G1
Column: pone.0046784.s001.xls-Sheet1-Unnamed_9
Caption: and the names of all groups of genes are listed in Table 1 and **Table S1**  List of houskeeping and tissue-specific genes. (XLS)(XLS)  Click here for additional data file

Genes (607): GALNT1 RAB2A PTPRR LHCGR DCLRE1A GPSM2 VIP NTRK2 WASHC5 ZNF141 OMG MYBL1 NTRK3 NOTCH4 MNDA PTPN9 ADAM17 COPS2 SCARB2 PIGK RBBP6 RANBP2 FGF7 STS IDS FABP6 ELK4 SEC23A BMAL1 GNAI1 ERG RAB28 SMR3A KEAP1 GPR162 MSMO1 CRADD SSX2 CASP5 THRB EXTL2 BTC TMOD1 CYP4B1 CRK EGR2 RRAD NKX2-1 ABCC6 CSN1S1 BMP5 COX17 DHX34 LSS NHLH1 HIPK3 BTN3A1 SLC12A4 NEK4 PLA2G5 PGGT1B PRP4K AKAP6 CCNC MTMR2 PRKX ZBTB14 PLK3 ITPR2 PEX5 ARHGAP5 ADSS2 TEAD4 ARID5A GGH CDH17 CD58 MYO5A SUMO1 BOP1 PVALB DENND4A ELN BTN3A2 SGCB ME1 INPP5A PDE1C CDH2 MTM1 SCARF1 CTBS MATN3 ATXN3 NRAS DELE1 PPP1R2 BST1 GK GLRB DHODH TPD52 TCEA2 ZNF80 FAP GALNS CA4 ELMO1 RAE1 GINS1 GTF2F1 MRPL19 PTS ZFX BAK1 AGA STRN P2RY10 BPHL C1D DLGAP5 LIMK1 WEE1 GPM6A ALX1 GET1 PRG4 LTC4S ARVCF TRIM23 P4HA1 GART ITGA9 RGN PCNA TEF ITGA3 SIAH1 DFFA CX3CL1 KCNAB1 NMT1 AVL9 NTF3 BCHE SAG MRE11 MRC1 SLC19A1 TGFB3 VEGFA BRPF1 IL11 MDM2 AQP1 ORC2 UMPS GDF10 PIK3R2 ZNF212 S100A5 NFX1 COIL IFRD2 HIBCH LST1 PRPF18 IL15 ZNF22 SLC6A4 KAT5 RRM2 PSMD5 PHKG1 SMAD6 NAB1 PHKB APPBP2 TLR4 OLR1 ABI2 MAGEA2 AXL MPHOSPH9 ZNF33B GNA13 PSG1 PLD1 TBX2 TIAL1 IMPA1 TMF1 UROD FKBP1B CPOX CREB5 AGPS PTGER4 APBB1 SALL1 LZTR1 ACVR2A CXCL5 LPCAT3 IL6 SOAT1 PTPN2 ETS1 PTHLH SNRPD1 STAG1 IL18R1 PPP3R1 FPR2 CD38 ELK3 NR6A1 MAP2K4 CYB561 HAAO ABHD2 DNM2 VPS45 FGF2 DYRK1A SHMT1 TFDP2 OSBP ADRB3 ACVR1B UBE2K NHLH2 FCGR1A NDUFA5 CCL7 FANCC TRDN IVD RAB9A SLC2A5 ZNF24 SRSF6 APBB2 TSC1 TFPI2 BIK GCDH KCNJ2 CDS1 CHRNA7 FOXK2 EMC1 GNS SEL1L NEDD4 THRA TIAM1 ARSL SLC25A1 AMPD3 ABCC2 EDNRB DDX10 RAB27B HAS1 SGCD MS4A2 SFTPC CHAF1A NPR3 PPIG PTPRB COMP KDR CLTA EFTUD2 GLIPR1 TPP2 PTPRG PSG6 HSPA13 MAN2C1 MTERF1 CEBPG SMN1 PRPS1 PPIL2 TMEM187 ABCA3 MSR1 PTPN11 UBE3C GFER PRKCA NFATC3 EFEMP1 TMED1 RB1CC1 TARBP1 DDC BMS1 SRM HIVEP1 E2F4 KIF20B PRKD1 PMP2 KCTD2 DAZ1 RPGR MLLT3 PLCB4 RAB32 COG2 BGN KDSR CUL4B TMEM11 PPID BCL7A HMGB2 PDE6B FMO5 PAX2 ACTR1A SERPINI1 HFE IL33R DCTN6 TERF1 DUSP7 SCG2 NFYB MED21 CD19 LHFPL2 PLCG1 PLA2G7 FMR1 DRD2 KCNJ6 FCGR2A TTK TLE1 ZKSCAN8 SCN7A MDM4 TNFRSF11B SEMA5A USPL1 RNASEL FRY MAPKAPK2 TBCE RAB40B EXOSC9 FGF1 ZNF7 OSMR MAN1A1 ENOX2 NR3C2 DLG1 PTPRJ GUCY1A2 CHGB ZNF75D DPP4 EFNB2 ZNF177 FUT1 ERF ATP6V1C1 INHBA EPAS1 CPD VRK1 ACYP1 C3AR1 PEX13 RXRG NINJ1 INSR RCAN1 PLSCR1 NFKB2 DAO GCK CFDP1 ENO2 CPT2 KCNJ15 CLCN6 ST3GAL1 TOP1 NEK3 GET3 EIF4G1 ROS1 CD47 CCDC6 NUP160 XPA TLE3 MAP3K8 HLA-DPB1 SCAP OMD LMAN1 RFC3 WASF1 STX3 CCL2 FGFR4 CARTPT RLF NEUROD1 CLP1 MAP2K5 POLA1 EXOSC10 PLS1 NTHL1 COL4A3 GATA3 STAT5B GLA TTR TGFB2 KRT16 DUSP8 BMP6 ZNF45 PEX7 SLC17A1 IL13RA2 CENPA BTN2A1 LOX HTN1 RBBP5 CPSF6 MAGEA11 CIITA PNMT MTAP CLCN3 ZBTB17 NR2C2 APC TOP2B RARRES1 FZD5 LGALS8 IL6R WRN CD40LG IRF4 SLC1A1 PPFIA1 STIL MPZ IRF7 CTSO PTPN21 HERC2 HNF4A SLC25A16 SLC33A1 GABRB3 MMP19 PCSK1 VAT1 HBG2 PRIM1 CLDN5 ZNF184 CSTF1 PTPRU DOC2A CCL8 RUNX1 SMARCB1 PRL KIF1A NUP98 KPNA4 SMPDL3A HAS2 POLD3 LEP MAP3K5 TNFRSF17 CYP3A7 ESM1 LRRC41 BET1 TTF1 MPP3 TAF13 USP6NL ZBTB18 PIGA RIT1 PHYHIP DHPS GPA33 ADGRE1 SOD2 ALDH18A1 GABRB1 TAF4 BGLAP PCGF2 PMEL NFATC1 NAPG CDC27 HLF TDG FLT3LG FXN BMP1 RIN1 ARID4A COL4A2 BPGM QPCT EZH1 SCTR SPAG1 PDE4C TUSC3 MYB SLC29A2 DDX21 LMAN2 ATF1 ICAM5 LIG4 TIA1 BRCA2 MTFR1 VIPR1 IFNAR2 MAP3K11 CD8A PLCB3 KRAS CHERP CNR1 RFC2 ACVRL1 CLEC10A ZNF268 NHERF2 TRAF5 DBT MMRN1 JARID2 TERF2 PTX3 SFTPA1 BAAT CASP3 PRKG1 CHIT1 CUL5 BCKDHB ABCE1 ITGB6 F8 HLA-E PIK3R3 TEK KIT CCRL2 PFKFB3 MST1R THOP1 FXYD3 HNRNPA1 ONECUT1 POLR2C TOMM34 CCL13 NF1 HLA-DQB1 BMP2 RNF5 HSD3B1 GRK5 PEX19 P2RX3 ANOS1 RREB1 RGS7 GP5 EIF4E PPOX SCGB1A1 THOC1 SLC18A2 EDN1 PSEN1 EEA1 CUL2
Column: pone.0046784.s001.xls-Sheet1-Unnamed_10
Caption: and the names of all groups of genes are listed in Table 1 and **Table S1**  List of houskeeping and tissue-specific genes. (XLS)(XLS)  Click here for additional data file

Paper: PMC3474797 (part 1 of 2)
